Paper: PMC10252144
Source: Rummagene, which extracts columns of genes from supplementary tables. Genes are given as human symbols even where the study used another organism, and not in the table's order.

Column: Table1.XLSX-supplementary_table_10-final_ceRNA_network
Caption: Click here for additional data file
Genes (61): ABCC8 ADAM23 ADGRF1 AGRP ALDH1A2 ALOX12 ALOX5 ART4 AVP BDKRB1 CAVIN2 CCDC102B CD248 CD300LB CPOX CRYBG2 DNAJA4 DRC7 ELN EPB42 ESRP2 FAM117A FECH FHDC1 FN3K FOLR2 GYPC HBQ1 IQSEC3 KCNA1 KLF1 KRT75 LBR LTB4R MMP25 MPEG1 MPL MPP2 MS4A1 MYH6 NHSL2 NMU OMP OVOL2 PCED1B PLAC8 PTGER2 RAET1E RASGRP4 S1PR5 SCML4 SELENBP1 SELP SH2D5 SLC25A21 STRADB TDRP TFAP2A TGFBI TOM1L1 WDR97
